Paper: PMC11195125
Source: Rummagene, which extracts columns of genes from supplementary tables. Genes are given as human symbols even where the study used another organism, and not in the table's order.

Column: media-3.xlsx-Sheet1-Unnamed_7
Genes (32): ABL1, ATM, BAX, BRAF, CALR, CDKN2A, CREBBP, CUX1, DAB2IP, DNMT3A, EZH2, GAB2, GNB1, IKZF1, IKZF2, KMT2C, KRAS, NF1, NRAS, PAX5, PPM1A, PPM1D, PRKCE, PRKCI, PTPN11, RB1, RUNX1, SETD2, SLAMF1, STAT5A, TET2, TP53

Column: media-4.xlsx-Sheet1-Table_S4_related_to_Figure_2_cNMF_meta-GEP_gene_lists
Genes (30): AHNAK, AKAP12, AKAP13, ANTXR2, ASH1L, BACH2, CD55, CD79A, CD79B, DNTT, DUSP6, EVI2B, H1-0, HLA-DPB1, HLA-DRB1, ITPR1, LTB, MDM2, NEIL1, NRIP1, PAX5, PDE4B, PSD3, PTPRE, SESN3, SOD2, TCF4, TNFAIP3, TXNIP, ZKSCAN1

Column: media-4.xlsx-Sheet1-Unnamed_1
Genes (30): ABLIM1, ARID5B, ARSD, ATM, BACH2, BMF, BTG1, BTG2, CD38, CD79B, DGKD, HSH2D, IRF4, ITPR1, KDM7A, LTB, MAN1A1, MAPKBP1, MDM2, MTSS1, NCOA3, NEIL1, P2RX5, RAB37, RAG1, SMIM14, SPTA1, TP53INP1, TXNIP, UTRN

Column: media-4.xlsx-Sheet1-Unnamed_2
Genes (30): AKAP12, ARID5B, BACH2, CCDC186, CEMIP2, COL5A1, CSGALNACT1, DNTT, ERG, F13A1, GADD45A, LIG4, LRIG1, MAN1A1, MDM2, MYB, NFKBIZ, NRIP1, POU4F1, PPFIBP1, PTPRE, RAG1, RAG2, SLC35E3, SPTA1, TCF4, TLE1, TP53INP1, TXNIP, ZNF608

Column: media-4.xlsx-Sheet1-Unnamed_3
Genes (30): AHNAK, BTG1, CD69, CSF1R, DHRS3, FOS, FOSB, HLA-DPB1, HLA-DQA1, HLA-DRB1, IRF8, ITGB2, ITGB7, JUNB, KLF6, LCP1, MYADM, NR4A1, POU2F2, PTGER4, PTPRC, RPL8, RPLP0, RPS2, RPS5, S100A4, SAMHD1, SLC2A3, SRGN, TSC22D1

Column: media-4.xlsx-Sheet1-Unnamed_4
Genes (30): AHCY, ATIC, BCAT1, CCT5, CD44, DCTPP1, DDX21, ENO1, EPRS1, GAPDH, HSP90AA1, HSP90AB1, HSPD1, LARS1, LCP1, LDHA, LDHB, NME1, NOLC1, NUCLEOLIN, PA2G4, PFKP, PKM, RPL8, RPLP0, RPS2, RPS5, S100A4, SRGN, TAGLN2

Column: media-4.xlsx-Sheet1-Unnamed_5
Genes (30): ATAD2, CDC6, CDT1, CENPU, CHAF1A, CLSPN, DEK, DNMT1, DUT, E2F2, FANCI, HELLS, HNRNPAB, LIG1, MCM2, MCM3, MCM4, MCM5, MCM6, MCM7, NASP, PCNA, RRM1, SLBP, STMN1, SUPT16H, TCF19, TYMS, USP1, WDR76

Column: media-4.xlsx-Sheet1-Unnamed_6
Genes (30): ARL6IP1, BIRC5, BUB3, CCNB1, CDC20, CDC25B, CDCA8, CENPE, CENPF, CKAP2, CKAP5, GTSE1, HMGB2, KIF11, KIF14, KIF20B, KNL1, KPNA2, MKI67, NCAPD2, NDC80, NUSAP1, PIMREG, PRC1, PRR11, SMC4, SPAG5, TPX2, TUBA1C, TUBB4B

Column: media-5.xlsx-Sheet1-Table_S5_related_to_Figure_2_Seq-Well_derived_Tumor_Hybrid_signatures
Genes (30): ACSL1, ADA, AKAP12, CD99, COL5A1, CYGB, DNTT, ELK3, ERG, ETS2, GAB2, GAPDH, GAPVD1, GBP4, MDM2, MED13L, NPY, PAG1, PLXNB2, PPP1R18, PSMA6, PXDN, SOCS2, SOD2, TNF, TOP2B, TP53INP1, TSPAN14, UBASH3B, UHRF1

Column: media-5.xlsx-Sheet1-Unnamed_1
Genes (29): ANKRD28, ANXA1, BHLHE40, CCND2, CD34, CD44, CDK6, CSF3R, EEF1A1, EEF1B2, EEF2, EMP1, ENO1, GAPDH, HSP90AB1, HSP90B1, IL6R, LDHA, LMNA, MAFF, NACA, NOP53, RACK1, RFLNB, RPL29, SERPINB1, SMIM24, SRGN, TAGLN2

Column: media-5.xlsx-Sheet1-Unnamed_2
Genes (30): ACTB, ACTG1, ACY3, ARPC5, C21orf58, CBFB, CCNI, CFL1, CNTRL, ENO1, FAM111A, GNAS, GTF3C5, HMGN1, IGLL1, KHDRBS1, KIF5B, LCP1, LDHA, NONO, NRM, PKM, SLC25A5, SYNE2, TCL1A, TEDC1, TPI1, TUBA1A, VIM, VPREB3

Column: media-5.xlsx-Sheet1-Unnamed_3
Genes (29): ALOX5, ARAP2, BANK1, BTG1, CD19, CD37, CD69, CD74, CD79A, CD79B, CIITA, FCMR, FGD2, FOS, HLA-DMB, HLA-DPA1, HLA-DPB1, HLA-DQA1, HLA-DQB1, HLA-DRA, HLA-DRB1, HLA-E, LILRB2, LTB, MS4A1, PAX5, PIK3IP1, SAMHD1, TXNIP

Column: media-7.xlsx-Sheet1-Table_S7_related_to_Figure_4_SS2-derived_tumor_hybird_signatures
Genes (31): AHNAK, ANKRD28, ANXA1, CCND2, CD109, CD34, CD44, CEMIP, CEMIP2, CLEC14A, CRADD, EMP1, FTL, GBP2, GLIPR1, HLA-DQA2, LPAR6, MPO, MTURN, NOL4L, OSMR, PFKP, RAB13, RAB31, S100A16, SGK1, SRGN, TLE3, TM4SF1, UPP1, VCAN

Column: media-7.xlsx-Sheet1-Unnamed_1
Genes (28): AEBP1, ARPP21, CCND3, CD22, CD38, CD79A, CD79B, CMTM8, CYFIP2, EBF1, GCHFR, IGLL1, IGLL5, KCNJ2, MME, MS4A1, NCF1, NEIL1, NIBAN3, NKAIN4, PCDH9, POU2AF1, SASH3, TCL1A, TMSB4X, UHRF1, VPREB1, VPREB3

Column: media-8.xlsx-Supplementary_Table8-Table_S8_related_to_Figure_4_Senescence-Like_Signature
Genes (48): ADM, AIF1L, APOLD1, ATF3, BHLHE40, BMP3, CCL2, CCN2, CCND2, CD248, CD34, CDKN2A, CEMIP2, CLEC14A, CNN3, CRADD, GADD45A, GADD45B, GBP2, GNG11, GSN, H2BC5, H3C4, HLA-DQA2, ID1, ID2, IER3, IFITM3, LPAR6, MPO, MRC1, MUC4, NOS2, NPDC1, OSMR, PLK2, PON2, RGS10, SCHIP1, SLC2A5, SOCS3, SPATS2L, STC2, STOM, TCL1B, TM4SF1, TNFSF4, VAMP5

Column: media-9.xlsx-Sheet1-Table_S9_related_to_Figure_5_MRD_State_Signatures
Genes (30): BAG3, CDKN1A, CHORDC1, DDX3X, DNAJA1, DNAJB1, DNAJB6, EIF1, EIF5, HBEGF, HERPUD1, HSP90AA1, HSP90AB1, HSPA1A, HSPA1B, HSPA6, HSPA8, HSPB1, HSPD1, HSPE1, HSPH1, IER3, IFRD1, JUN, NR4A1, SAP18, TUBB4B, UBC, ZC3HAV1, ZFAND2A

Column: media-9.xlsx-Sheet1-Unnamed_1
Genes (29): ARPP21, CBX1, CCND3, CMTM8, DNMT1, EBF1, H1-0, H3C8, HMGB1, HMGN2, IGLL1, JCHAIN, LAT2, LGALS9, NELL1, NIBAN3, PHGDH, PTMA, RPS26, RPS4Y1, SNRPN, SNURF, SOX11, TCL1A, TMSB4X, TP53INP1, UHRF1, VDAC1, VPREB3

Column: media-9.xlsx-Sheet1-Unnamed_2
Genes (29): BTG2, CCNL1, CD248, CD69, DDIT3, DDIT4, DUSP1, EGR1, EGR2, EGR3, FOS, FOSB, H1-0, HNRNPA0, IER2, IRF1, JUN, JUNB, KLF2, KLF6, MIDEAS, MYADM, NR4A1, PPP1R15A, SLC20A1, SLC2A3, SOX11, TNF, ZFP36

Column: NIHPP2024.06.06.597767v1-supplement-11.pdf-82-Unnamed_9
Genes (12): CREB1, E2F1, E2F2, E2F4, FOXO3, ID2, IRF2, IRF4, IRF6, RFX1, STAT1, STAT2

Column: NIHPP2024.06.06.597767v1-supplement-11.pdf-83-CD34
Genes (10): BLNK, CD79A, DNTT, ELANE, LYZ, MME, MS4A1, PROM1, TBXT, VPREB1

Column: NIHPP2024.06.06.597767v1-supplement-11.pdf-84-Progenitor
Genes (9): AHNAK, CD34, CD79B, IGLL1, MME, OSMR, SRGN, TCL1A, VPREB3

Column: NIHPP2024.06.06.597767v1-supplement-11.pdf-89-PDX_line; NIHPP2024.06.06.597767v1-supplement-11.pdf-90-Unnamed_4
Genes (5): ABL1, GNB1, KRAS, NRAS, PTPN11
